Paper: PMC8967908
Gene lists read by software from the paper's tables and supplementary files (Rummagene). Names were converted to human gene symbols, whatever the organism studied; row order is not kept.

Column: 41598_2022_9458_MOESM4_ESM.xlsx-Gene_Set-Naïve_CD8T
Caption: gene to each signature gene set. The gene sets are shown in Supplementary Table **S5**  Supplementary Table 5
Genes (280): ABLIM1, ACTN1, ADPRM, AIF1, ANAPC16, ANP32B, APEX1, ARGLU1, ARHGAP15, ARHGAP45, ARLN, ARMH1, ATM, ATP5MG, ATP6V1G1, ATXN7, BACH2, BEX3, BIRC3, BTF3, C1orf162, C1orf56, CA6, CAMK4, CARD10, CARS1, CASP6, CCR7, CD55, CD8A, CD8B, CDC42SE1, CDK5RAP3, CEACAM21, CHMP7, CIAPIN1, CLNS1A, CNST, COX4I1, COX6C, CRTC3, CTC1, CUL9, DARS1, DGKA, DMAC1, DOCK10, DPH5, DSEL, EEF1A1, EEF1B2, EEF1D, EEF1G, EEF2, EIF2S3, EIF3E, EIF3F, EIF3L, EIF4A2, EIF4B, EIF5A, EPHX2, ESYT2, FAM107B, FAU, FBL, FBXO32, FCMR, FLT3LG, FOXP1, FTL, FXYD5, FYB1, GIMAP1-GIMAP5, GIMAP5, GIMAP7, GLG1, GNL3, GPR155, GPX1, GTF3A, HAPLN3, HINT1, HNRNPA1, HSP90AB1, HSPD1, ICAM2, IL6R, IL6ST, ITGA6, LARS1, LDHB, LDLRAP1, LEF1, LEFTY1, LEPROTL1, LGALS3BP, LIMD2, LIMK2, LRRC75A, LRRN3, LSR, LUC7L3, MAL, MCMDC2, MDN1, MFNG, MGAT4A, MKRN1, MLXIP, MSL3, MTERF4, MYC, NAA16, NACA, NAP1L1, NBDY, NDFIP1, NELL2, NIPAL3, NOP53, NOSIP, NPAT, NPM1, NSMCE1, NUCB2, NUCLEOLIN, OXNAD1, PABPC1, PASK, PCED1B, PDE3B, PDK1, PFDN5, PGGHG, PIK3IP1, PIM2, PLEKHB1, PLSCR3, PNISR, POM121, PPP1R2, PRDX2, PRKCA, PRMT2, PRR29, PSIP1, PYCR2, RACK1, RAPGEF6, RASGRF2, RASGRP2, RCAN3, RGS10, RIC3, RIPOR2, RNF138, RPL10, RPL10A, RPL11, RPL12, RPL13, RPL13A, RPL14, RPL15, RPL17, RPL18, RPL19, RPL22, RPL23, RPL23A, RPL24, RPL26, RPL27, RPL27A, RPL28, RPL29, RPL3, RPL30, RPL31, RPL32, RPL34, RPL35, RPL35A, RPL36, RPL37, RPL37A, RPL38, RPL39, RPL4, RPL5, RPL6, RPL7A, RPL8, RPLP0, RPLP1, RPLP2, RPS10, RPS10-NUDT3, RPS11, RPS12, RPS13, RPS14, RPS15, RPS15A, RPS16, RPS18, RPS19, RPS2, RPS20, RPS21, RPS23, RPS24, RPS25, RPS27, RPS27A, RPS29, RPS3, RPS3A, RPS4X, RPS5, RPS6, RPS7, RPS8, RPS9, RPSA, RPSA2, RSL1D1, SAMHD1, SARAF, SATB1, SCML4, SDR39U1, SELENOH, SELL, SERINC5, SF1, SGTB, SLC12A7, SLC25A45, SLC7A6, SMDT1, SNRK, SNURF, SORL1, SPTBN1, SRSF5, SRSF6, ST13, ST3GAL1, ST6GAL1, STK38, STMN3, STX16, TCF7, TESPA1, THEM4, TLE5, TMEM123, TMEM131L, TMEM204, TMEM243, TMEM63A, TNRC6B, TOB1, TOMM7, TPP2, TPT1, TRABD2A, TRAF3IP3, TRAPPC6A, TRNT1, TXK, TXNIP, U2AF1L4, UBA52, UBE2G2, UBQLN2, UXS1, UXT

Column: 41598_2022_9458_MOESM4_ESM.xlsx-Gene_Set-Effector_CD8T
Caption: gene to each signature gene set. The gene sets are shown in Supplementary Table **S5**  Supplementary Table 5
Genes (98): A2M, ADD3, ADGRG1, ADRB2, APMAP, ARHGAP25, BIN2, C12orf75, C1orf21, CCND3, CD47, CD52, CD8A, CD99, CEP78, CST7, CTSW, CX3CR1, CYBA, CYTH1, CYTH4, DIP2A, DOK2, EFHD2, EMP3, FCGR3A, FCGR3B, FCRL3, FCRL6, FGFBP2, FGR, FLNA, GNLY, GZMH, HLA-C, ITGA4, ITGAL, ITGAM, ITGB1, ITGB2, KLF2, KLRD1, KLRF1, KLRG1, LAIR2, LILRB1, LITAF, LPCAT1, MTSS1, MYO1F, MYO1G, MYOM2, NHERF1, NKG7, OSBPL5, PATL2, PFN1, PIK3R5, PLAC8, PLEK, PLEKHG3, PRF1, PRKCB, PRSS23, PTP4A2, PTPN4, PXN, PYHIN1, PZP, RAB29, RAB37, RAP1B, RAP1GAP2, RAP2B, RASA3, RASSF1, S1PR1, S1PR5, SAMD3, SH3BP5, SLAMF7, SLC44A2, SPN, SPON2, SUN2, SYNE1, SYTL1, TARP, TBX21, TGFBR3, TPST2, TSPAN32, TTC16, TTC38, UCP2, USP28, VCL, ZEB2

Column: 41598_2022_9458_MOESM4_ESM.xlsx-Gene_Set-Exhausted_CD8T
Caption: gene to each signature gene set. The gene sets are shown in Supplementary Table **S5**  Supplementary Table 5
Genes (377): ABCA2, ABI3, ABRACL, ACP5, ACTN4, ACTR3, ADCY3, ADGRE5, AGO2, AHR, ALOX5AP, ANAPC11, ANP32A, ANP32E, ANXA5, AP2M1, APOBEC3C, APOBEC3D, APOBEC3F, APOBEC3G, ARF6, ARHGAP9, ARL6IP1, ARNT, ARPC2, ARPC4, ASXL2, ATP10D, ATP1B3, ATP5F1B, ATP5F1C, ATP5MC3, ATP6V1C2, ATP8B4, ATXN1, BBLN, BCL2L11, BHLHE40, BLOC1S1, BST2, C5orf58, C7orf25, CALCOCO2, CALM3, CALR, CAPZA1, CAPZB, CARHSP1, CBLB, CBX3, CCL3, CCND2, CD101, CD164, CD2, CD27, CD2BP2, CD63, CD7, CD82, CD8A, CD96, CDK2AP2, CDK6, CDV3, CENPN, CHST11, CHST12, CLIC1, CLIC3, CLSTN3, CMC2, CMPK2, CMTM6, CNP, COPB1, CORO1A, COTL1, COX5A, COX8A, CRIM1, CSF1, CSGALNACT1, CSNK1G1, CSNK2B, CTLA4, CTSC, CTSD, CXCL13, CXCR6, DDX60, DEF6, DEK, DENND1B, DNPH1, DRAP1, DTX3L, DUSP4, DYNLL1, DYNLRB1, ECE1, EIF2AK2, ENO1, ENTPD1, EPSTI1, ETFB, EWSR1, EZR, FABP5, FASLG, FBXO10, FIBP, FKBP1A, FSCN3, FUT8, GALM, GALNT1, GALNT2, GAPDH, GATC, GBP1, GBP2, GCNT1, GFI1, GGA2, GNG5, GNPTAB, GPANK1, GPI, GPR174, GPR25, GSTO1, GTF2I, GZMA, GZMB, H2AZ1, HAVCR2, HDLBP, HIF1A, HLA-DMA, HLA-DPA1, HLA-DPB1, HLA-DQA1, HLA-DQA2, HLA-DQB1, HLA-DQB2, HLA-DRA, HLA-DRB1, HLA-DRB5, HM13, HMGB2, HMGN1, HMGN2, HNRNPF, HNRNPLL, HNRNPM, HOMER3, HSPA1B, HSPB1, ICOS, ID2, IDH2, IFI16, IFI27L2, IFI35, IFI44, IFI44L, IFI6, IFIT1, IFNG, IGFLR1, IKZF3, IL2RB, IL4R, IQGAP1, IRF7, IRF9, ISG15, ITGAE, ITGB7, ITM2A, IVNS1ABP, KHDRBS1, KIAA1671, KIF5B, KLRC1, KLRC2, KLRC3, KRT81, KRT86, LAG3, LAP3, LASP1, LAYN, LCP2, LDHA, LGALS3, LSP1, LY6E, LY6G5B, LYST, MAD2L2, MAP2K2, MAST4, MCL1, MCM2, MCM5, MFSD6, MGAT1, MRPL51, MT1A, MT2A, MTREX, MX1, MYO1E, MYO7A, NAB1, NAP1L4, NAPA, NASP, NDFIP2, NDUFB11, NDUFB3, NDUFS8, NEDD9, NOP10, NUDT5, OAS1, OAS2, OAS3, OASL, PAG1, PAM, PARK7, PARP10, PARP9, PARVG, PDCD1, PDE4D, PDIA3, PDIA6, PGK1, PHLDA1, PKM, PLAAT3, PLEKHF1, PLPP1, PLSCR1, POLG, POMP, PPP1CA, PPP1CC, PPP5C, PRDX3, PRDX5, PRDX6, PRKAR1A, PRKAR1B, PSMA1, PSMA2, PSMA4, PSMB2, PSMB3, PSMB8, PSMD8, PSME2, PTBP1, PTMS, PTPN22, PTPN6, PTPN7, PTTG1, QSOX1, QTGAL, R3HDM1, RAB1B, RAB27A, RAB3GAP1, RAB5IF, RAC2, RAD9A, RALY, RANBP1, RBBP4, RBPJ, RBX1, RGS1, RGS2, RHOA, RHOC, RIN3, RNF19A, RNF31, RPA3, RSAD2, RTRAF, RUNX2, S100PBP, SAMSN1, SARDH, SCAMP2, SEC61A2, SEL1L3, SEM1, SGMS1, SH2D2A, SH3BGRL3, SIRPG, SIT1, SLA, SLA2, SLC1A5, SLC25A5, SLC38A2, SLC7A5, SLF1, SMC4, SNAP47, SNRPB, SNX14, SNX9, SP140, SRGAP3, SRGN, SRRT, SRSF9, STAT1, STAT3, SUB1, SUMO2, SUPT3H, SURF4, SUSD6, SYNC, SYNGR2, TANK, TBC1D4, TBCD, TBL1XR1, TCIRG1, TFRC, TGIF2-RAB5IF, TIGIT, TLN1, TMPO, TNFRSF18, TNFRSF1B, TNFRSF9, TNFSF10, TNFSF4, TNIP3, TOMM5, TOX, TPI1, TPM4, TRAF5, TSPAN14, TTN, UBASH3B, UBE2A, UBE2D2, UBE2L6, UBR7, UBXN4, USP18, UTS2, VCP, VDAC1, VMP1, VPS26A, WDR1, WNK1, XAF1, YARS1, YWHAE, ZBTB25, ZNF48

Column: 41598_2022_9458_MOESM2_ESM.xlsx-TableS2-Unnamed_1
Caption: the CCR8-high group was significantly shorter than that of the CCR8-low group (p = 0.0**1**)  Supplementary Tables
Genes (9): CD14, CD3E, CD4, CD86, CD8A, GZMA, GZMB, IFNG, ITGAX

Column: 41598_2022_9458_MOESM2_ESM.xlsx-TableS3-Supplementary_Table_S3_Antibody_list_for_flow_cytometry_analysis
Caption: the CCR8-high group was significantly shorter than that of the CCR8-low group (p = 0.0**1**)  Supplementary Tables
Genes (22): CCR10, CCR2, CCR5, CCR6, CCR8, CD177, CD19, CD4, CTLA4, CX3CR1, CXCR6, ENTPD1, FOXP3, FUT4, ICOS, IL7R, LAG3, NT5E, PTPRC, TIGIT, TNFRSF18, TNFRSF4
